Gene lists read by software from the paper's tables and supplementary files (Rummagene). Names were converted to human gene symbols, whatever the organism studied; row order is not kept.

Genes (17): MT-CYB, MT-ATP6, MT-ND3, MT-CO3, NPPA, MT-ND2, NPPB, MEOX1, GAPDH, MYH7, ACTA2, BDNF, MT-ND1, MCF2L2, MT-CO2, MT-CO1, MT-ND6
Column: pgen.1012329.s010.docx-0-Genes

Paper: PMC13648969
